Paper: PMC13651220
Gene lists read by software from the paper's tables and supplementary files (Rummagene). Names were converted to human gene symbols, whatever the organism studied; row order is not kept.

Column: 13059_2026_4190_MOESM2_ESM.xlsx-Table_S3_-_TABP-IDX
Genes (2326): A1BG AAR2 AARS2 ABAT ABCB10 ABCB6 ABCB8 ABCC1 ABCC2 ABCC3 ABCC5 ABCD3 ABCF2 ABCG2 ABHD12 ABHD5 ABL1 ABLIM3 ABR ABRAXAS1 ABRAXAS2 ABT1 ABTB1 ACAD11 ACAP2 ACAP3 ACD ACHE ACOT11 ACOT7 ACTA1 ACTA2 ACTG1 ACTMAP ACTN1 ACYP1 ADAMTS13 ADAMTS15 ADAMTSL4 ADD2 ADGRG1 ADGRG6 ADGRL3 ADGRL4 ADGRV1 ADH5 ADH7 ADIPOR1 ADNP ADNP2 ADPRS ADRM1 ADSL ADSS1 AFAP1L2 AFDN AFF1 AFM AFMID AGAP3 AGFG1 AGMAT AGO3 AGPAT3 AGPAT4 AGT AHCY AHSP AIG1 AIMP1 AIP AK1 AK2 AKAP19 AKAP5 AKR1C1 AKR1C2 AKR1C3 AKR7A2 AKT2 ALB ALDH16A1 ALDH3A1 ALDH7A1 ALDH8A1 ALDOB ALG10 ALG10B ALKBH4 ALOX15B ALOX5AP ALPL ALPP ALYREF AMBP AMER1 AMOT ANAPC1 ANAPC13 ANAPC7 ANGPTL2 ANGPTL8 ANK1 ANKK1 ANKRD1 ANKRD13A ANKRD16 ANKRD2 ANKRD22 ANKRD26 ANO8 ANP32E ANTXR1 ANXA5 ANXA8 AOC1 AOC3 AP1B1 AP1M1 AP1S3 AP3B1 AP3D1 AP3M1 AP3S1 AP3S2 AP4B1 APBA3 APC2 APEH APH1A APIP APOA1 APOA2 APOA4 APOBEC2 APOBEC3A_B APOBR APOE APOF APOH APOL6 APOM AQP8 ARAP3 ARCN1 ARF1 ARF3 ARF5 ARFGAP1 ARFGAP3 ARG1 ARG2 ARHGAP1 ARHGAP12 ARHGAP26 ARHGAP31 ARHGAP42 ARHGDIA ARHGEF12 ARHGEF15 ARHGEF25 ARHGEF7 ARID2 ARIH1 ARK2N ARL1 ARMC5 ARMCX4 ARMCX5 ARSA ART3 ARVCF ASAH1 ASF1B ASNS ASPA ASPG ASPN ASPRV1 ASRGL1 ATAD2B ATF1 ATG14 ATG4A ATG7 ATG9A ATL2 ATP11A ATP13A3 ATP1B1 ATP2B1 ATP5MJ ATP5PB ATP6V1B1 ATP6V1C1 ATP6V1G2 ATP7A ATRN ATXN1 ATXN2L ATXN3 AURKA AVEN AZGP1 AZU1 B3GNT2 B3GNT9 B4GALNT2 B9D2 BABAM1 BABAM2 BACE2 BAG4 BAIAP2 BAIAP2L1 BAIAP2L2 BAK1 BANK1 BARD1 BASP1 BBLN BCAP31 BCAS1 BCAT1 BCHE BCL11A BCL2L2-PABPN1 BCLAF3 BDH1 BDP1 BGN BICD2 BLOC1S1 BLOC1S2 BLOC1S4 BLTP3B BLVRA BLVRB BMP2K BNIP1 BNIP3 BOLA2 BORCS5 BPGM BPI BPIFA1 BPIFB6 BPNT2 BRAF BRD1 BRD7 BRK1 BRPF3 BSCL2 BTD BTN3A2 BTNL9 BUB1B-PAK6 BUD13 C11orf98 C16orf96 C1orf21 C2orf69 C2orf76 C4orf54 C5 C5orf15 C6orf89 C7 C9orf40 CA1 CA2 CA3 CA6 CA9 CABIN1 CACNA2D1 CACYBP CAGE1 CALB1 CALD1 CALHM5 CALML3 CALU CAMK2D CAMK4 CAMP CAND2 CAPN1 CAPN6 CARD10 CARD8 CARHSP1 CASKIN2 CASP14 CASP4 CAT CAV1 CBLB CBR1 CBR3 CC2D1A CCAR2 CCDC150 CCDC25 CCDC68 CCDC88B CCL21 CCN5 CCND3 CCNT1 CCNT2 CCNY CCNYL1 CCT8 CD177 CD1A CD207 CD209 CD38 CD4 CD40 CD47 CD48 CD53 CD59 CD5L CD68 CD70 CD72 CD74 CD79A CD99 CD99L2 CDC25C CDC42BPA CDC42BPB CDC50B CDC7 CDCA7L CDH11 CDH5 CDK1 CDK11A CDK11B CDK12 CDK13 CDK20 CDK4 CDKL5 CDNF CDR2L CDS1 CDYL2 CEACAM1 CEBPB CEL CELA3A CELF1 CELSR1 CEMIP CENPM CENPQ CENPV CEP131 CEP290 CEP70 CERS2 CERS3 CERT1 CES1 CFAP77 CFD CFH CFHR2 CFHR4 CFI CGNL1 CHAF1A CHAF1B CHEK1 CHGA CHL1 CHST11 CHURC1 CIAO3 CIP2A CISD1 CIT CITED2 CKB CKMT2 CLCC1 CLCN3 CLCN5 CLCN7 CLCNKB CLEC12A CLEC14A CLEC3B CLGN CLIC2 CLIC6 CLIP4 CLK2 CLN3 CLNK CLPTM1 CLSTN1 CLTA CMA1 CMBL CMC4 CMKLR1 CMTM6 CNBP CNDP1 CNEP1R1 CNFN CNIH4 CNKSR1 CNN2 CNN3 CNRIP1 COBLL1 COG2 COG4 COG5 COG7 COG8 COL11A1 COL12A1 COL1A1 COL1A2 COL21A1 COL23A1 COL3A1 COL4A4 COL5A3 COL6A1 COL6A3 COLEC11 COLGALT2 COMMD2 COMMD9 COPA COPB1 COPB2 COPG1 COPG2 COPS4 COPZ1 COPZ2 COQ8B COXFA4L2 COXFA4L3 CPA3 CPB2 CPD CPE CPEB3 CPEB4 CPN1 CPSF7 CPT1A CPXM2 CR1 CRB2 CRBN CRCP CREBRF CRH CRMP1 CROCC CRTAP CRYBB1 CRYM CSAD CSDC2 CSF1R CSNK1G2 CSNK2A1 CSPP1 CST6 CSTA CT45A10 CTDSPL2 CTNNBL1 CTSA CTSD CTSE CTSZ CUL7 CUTA CUX2 CWC15 CWF19L2 CXADR CXCL1 CXCL14 CXCL6 CXCL8 CXCR4 CYB5A CYB5R1 CYB5R2 CYP24A1 CYP2S1 CYP3A5 CYP4F22 CYP4V2 CYP8B1 CYTL1 DAAM1 DALRD3 DARS1 DAZAP2 DCAF13 DCAF15 DCAKD DCBLD2 DCLK1 DCLK2 DCN DCP2 DCTN5 DCTPP1 DCUN1D1 DDAH2 DDB2 DDHD2 DDI2 DDX21 DDX24 DDX27 DDX49 DDX60 DEFA1B DEFA6 DEFB112 DENND3 DEPDC7 DERL2 DGCR8 DGKH DHCR24 DHRS2 DHRS3 DHX35 DHX37 DHX38 DHX57 DHX9 DIAPH1 DIDO1 DIXDC1 DKK3 DLG4 DMAP1 DNAAF2 DNAH2 DNAH5 DNAH9 DNAI2 DNAJA1 DNAJA2 DNAJB1 DNAJB4 DNAJC1 DNAJC12 DNAJC2 DNAJC9 DNASE2 DNLZ DOCK1 DOCK8 DPEP2 DPF2 DPH3 DPP8 DPT DPY30 DPYD DPYSL3 DPYSL4 DSC3 DSG3 DSP DST DTD1 DTD2 DTNB DUOX2 DUS1L DUS3L DUSP14 DUSP23 DUT DVL2 DYM DYNC1I1 DYNLL1 DYNLL2 DYNLT3 DZANK1 DZIP3 EBF1 ECM1 EDC3 EDEM3 EDRF1 EED EEF1A2 EEF1E1 EEF2 EFEMP1 EFHC2 EFR3A EGFR EHD4 EHMT1 EHMT2 EI24 EIF1AX EIF3F EIF3M EIF4ENIF1 EIF5B ELAC1 ELANE ELAPOR1 ELL2 ELN ELOF1 ELOVL5 ELP2 EMC10 EMC6 EMC7 EMC8 EME1 EML1 ENO3 ENOPH1 ENPP4 EOGT EOLA2 EOMES EPB41L4A EPCAM EPG5 EPHA1 EPHB3 EPHB6 EPHX1 EPM2A EPPK1 EPRS1 EPS15L1 EPS8 EPS8L1 EPS8L3 ERAP2 ERBB2 ERCC1 ERCC2 ERCC8 ERGIC3 ERH ERI3 ERMAP ERMP1 ERN1 ERO1A ERO1B ERV3-1-ZNF117 ESAM ESF1 ESRRA ESS2 ETAA1 ETHE1 ETNK1 ETV6 EVI2B EVPL EXD3 EXOC4 EXOSC2 EXOSC7 EXPH5 EXT2 EZH2 F10 F12 FAABTP FAAH FABP1 FABP4 FABP6 FADD FAM114A2 FAM120A FAM120C FAM177A1 FAM20C FAM221A FAM234A FAM25C FAM3B FAM43A FAM76A FANCI FAP FAR1 FARSB FASN FBLN5 FBLN7 FBN1 FBN2 FBRSL1 FBXL14 FBXL8 FBXO10 FBXO2 FBXO7 FBXW5 FCGR2C FCN2 FCSK FDFT1 FDX1 FDXR FEM1B FERMT1 FETUB FGD3 FGFR1 FGFR1OP2 FHIP2A FHL5 FILIP1 FIS1 FITM2 FIZ1 FKBP14 FKBP1B FKBP2 FKBP3 FKBP7 FKBP8 FLYWCH1 FLYWCH2 FMC1 FMN1 FMO2 FMOD FN1 FNDC1 FNDC3B FNTA FOLR1 FOLR3 FOS FOXP1 FREM2 FRK FRZB FSTL4 FTH1 FTL FTO FUCA1 FXYD1 FYN FZD1 FZD6 G6PD GABRB1 GADD45GIP1 GAGE2B GAK GAL3ST1 GALNT3 GALNT7 GALNT8 GALT GAP43 GAS7 GAST GATAD2B GBA1 GBA2 GBA3 GBP1 GBP5 GBP6 GC GCLC GCLM GCN1 GDA GDE1 GEMIN8 GFRA3 GGA3 GGH GGT6 GINS2 GIT1 GLIPR1 GLRX2 GLRX3 GLS GLYATL2 GMDS GMNN GMPPB GMPR2 GNAO1 GNB1 GNB1L GNB3 GNG7 GNL3 GOLGA3 GOLPH3 GOLPH3L GOPC GOSR1 GOT1 GPA33 GPAA1 GPAT3 GPATCH8 GPC6 GPI GPLD1 GPR155 GPT2 GPX2 GPX7 GRAMD1C GRB14 GRB2 GREM1 GRHL2 GRIP1 GRN GRPEL2 GSC GSDMA GSDMB GSDME GSPT1 GSPT2 GSR GSTA1 GSTM2 GSTM3 GSTP1 GSTT1 GTF2H3 GTF2IRD1 GTF3C3 GTF3C4 GTF3C5 GTPBP2 GTPBP3 GTPBP4 GTSF1 GUCY1A1 GYPA GZMM H1-0 H1-5 H2AC4 H2BC21 H3-4 H3-7 H3C15 HABP4 HADH HAPLN1 HAUS2 HAUS7 HBA2 HBB HBD HBE1 HBG1 HBM HBQ1 HBZ HDAC5 HDGF HDGFL3 HDHD2 HEATR1 HECA HECTD1 HELB HELLS HEPH HEXB HGD HGFAC HID1 HIF1A HINT3 HIVEP3 HK2 HKDC1 HLA-DQB1 HLA-DRA HLA-DRB4 HLA-DRB5 HLA-F HM13 HMBS HMCN1 HMGA2 HMGXB3 HNMT HNRNPA2B1 HNRNPA3 HNRNPUL1 HOMER1 HOOK2 HOOK3 HP HPGD HPGDS HPR HPX HSD17B13 HSD17B14 HSD17B6 HSD3B7 HSDL1 HSP90AB1 HSPA12B HSPA13 HSPA14 HSPB7 HSPB8 HSPG2 HSPH1 HTRA1 HVCN1 IARS1 ICAM2 ICAM3 IDO1 IDUA IFI30 IFI44 IFI44L IFRD1 IFT22 IFT27 IGF2 IGF2BP1 IGF2BP2 IGF2BP3 IGF2R IGFALS IGFBP2 IGFBP5 IGFLR1 IL1A IL1R2 IL27RA IL37 IL4I1 IMPDH2 ING1 ING5 INHBC INPP4B INPP5A INTS11 INTS14 IP6K1 IPO4 IQCB1 IREB2 IRF4 IRS2 IRS4 IRX3 ISOC1 ITGA11 ITGA4 ITGA5 ITGA8 ITGA9 ITGAV ITGB3 ITGB4 ITGB6 ITGB7 ITIH2 ITLN2 ITPRID2 ITSN1 IVL JAG1 JAGN1 JCHAIN JMJD1C JMJD7 JMY JUN KANK3 KAT6A KAT7 KATNIP KCNAB2 KCNE3 KCNMA1 KCTD10 KDELR1 KDM1A KDM3A KERA KHDRBS3 KIAA0232 KIAA0319L KIAA0753 KIAA0930 KIAA1143 KIDINS220 KIF1B KIF2C KIF4A KIF5A KIF5B KIFAP3 KIZ KLHDC2 KLHDC7B KLHL15 KLHL36 KLK10 KLKB1 KNDC1 KNL1 KNSTRN KNTC1 KRAS KRT10 KRT14 KRT15 KRT16 KRT17 KRT18 KRT19 KRT23 KRT5 KRT6B KRT74 KRT75 KRT8 KRT84 KRT9 L1CAM LACTB2 LAMA2 LAMB1 LAMB3 LAMC2 LAMP1 LANCL2 LARP4 LARS1 LAX1 LCAT LCK LCMT1 LCN2 LCT LDB1 LDHAL6A LDHB LEF1 LEMD3 LGALS4 LGALS7B LHFPL2 LIG3 LILRB4 LIMCH1 LIME1 LIMK1 LINS1 LIPA LITAF LMNB2 LMO4 LOC102724594 LOXL3 LPCAT3 LPIN2 LPL LPP LRP11 LRP1B LRRC15 LRRC49 LRRK1 LRSAM1 LSM14B LSM2 LSM5 LSS LTBP4 LTV1 LUM LY75 LYPD5 LYPLA2 LZTFL1 MACF1 MACO1 MACROH2A1 MACROH2A2 MADD MAGEA1 MAGEA10 MAGEA3 MAGEA4 MAGEA6 MAGEA9B MAGEB2 MAGEB3 MAIP1 MALT1 MAMDC2 MAML1 MAML3 MAN1A1 MAN1C1 MANF MAOA MAOB MAP10 MAP1A MAP1B MAP1LC3A MAP2 MAP2K2 MAP2K7 MAP3K1 MAP3K4 MAP4 MAP4K4 MAP7D1 MAPK1 MAPK12 MAPK13 MAPK7 MAPK9 MAPKAPK3 MARK2 MARK3 MARVELD3 MAST2 MATN1 MAU2 MAZ MBD4 MBIP MBL2 MBLAC2 MBTPS1 MCAT MCFD2 MCM4 MCM5 MCM6 MCRIP2 MCRS1 MCTP2 MDC1 MDN1 ME1 ME2 MECOM MED10 MED13L MED20 MED24 MED30 MEIS1 MERTK METRNL METTL15 METTL21A METTL26 METTL8 MFAP1 MFAP4 MGARP MGAT1 MGAT4A MGMT MIB1 MICAL3 MID2 MIEN1 MIER2 MIF4GD MIGA1 MIGA2 MIS18BP1 MKRN2 MLH1 MLLT10 MLLT6 MLYCD MMP1 MMP10 MMP19 MMP24 MMP3 MMP8 MMP9 MMRN1 MMRN2 MOB2 MOCOS MOCS1 MPC1 MPEG1 MPI MPO MRAS MRC2 MRPL4 MRPL45 MRPS16 MRTO4 MSANTD2 MSI1 MSLN MSN MST1 MT1G MT3 MTA1 MTERF4 MTFMT MTFP1 MTHFR MTIF3 MTMR11 MTOR MTR MTTP MTURN MUC13 MUC16 MUC19 MUC2 MUC3A MUC4 MUL1 MUSTN1 MVD MVK MVP MXRA5 MYADM MYBPC1 MYCBP2 MYH14 MYH3 MYH7 MYL4 MYLK3 MYLK4 MYO15B MYO1E MYO3A MYO6 MYO7B MZB1 N4BP1 N4BP2L1 NAA16 NAAA NACA2 NACAD NADK2 NAF1 NAGPA NAIP NAMPT NANP NAPB NAPEPLD NAT1 NAT10 NBR1 NCAM1 NCAPD2 NCAPG NCAPH NCAPH2 NCKAP1 NDOR1 NDUFB11 NDUFS2 NDUFS3 NDUFS8 NEDD8 NEFL NEFM NEK3 NEK4 NEK8 NELL1 NES NEU3 NFKBIE NFRKB NFXL1 NGDN NIM1K NIPSNAP3A NIT1 NLRP1 NLRP2 NME4 NMNAT1 NMT1 NNMT NOC2L NOCT NOL10 NOL11 NOL6 NOMO2 NOP53 NOS1 NOS2 NOSIP NOTCH2 NOTCH3 NOXA1 NPC1 NPEPPS NPM1 NPNT NPR3 NPTX2 NQO1 NQO2 NR0B1 NR2C2 NR2F1 NR2F2 NR2F6 NRCAM NRDE2 NRIP1 NRP2 NSA2 NSD3 NSMAF NSMCE1 NSUN6 NT5C NT5C1A NT5C2 NT5C3A NT5DC3 NT5E NTN1 NTN4 NUBP2 NUCLEOLIN NUDC NUDCD2 NUDT1 NUDT16 NUDT21 NUDT22 NUDT3 NUDT5 NUDT7 NUFIP1 NUP107 NUP160 NUP210 NUP35 NUP54 NUP62 NUP93 OAF OAS3 OCIAD2 OCLN OCRL ODF2 OGFOD2 ORC6 ORM1 ORM2 OS9 OSBPL9 OSTC OTULIN OXNAD1 P3H2 P4HA1 P4HA2 P4HTM PABPC3 PABPC4L PABPN1 PACC1 PADI1 PADI3 PADI4 PAGE2B PALD1 PALLD PALS1 PAPPA PARD3B PARP4 PATJ PAWR PBK PCBD2 PCDH12 PCID2 PCM1 PCNA PCP4 PCP4L1 PCSK1 PCSK1N PDCD2 PDE10A PDE11A PDE1A PDE4DIP PDE5A PDGFC PDGFRB PDIA6 PDK1 PDK4 PDLIM7 PDXK PDXP PDZD11 PDZRN3 PECR PER2 PERM1 PEX10 PEX19 PFDN1 PFDN5 PFKFB4 PGBD5 PGC PGD PGF PGLS PGM2L1 PGM5 PGP PGR PHAX PHF1 PHF21B PHF3 PHGDH PHKG2 PHLDA1 PHLDB3 PHPT1 PHYHIPL PI16 PI4K2B PIAS2 PIAS4 PIBF1 PIGM PIGN PIGR PIR PITHD1 PITRM1 PKD2 PKP1 PKP2 PKP3 PLA2G12B PLA2G15 PLA2G4A PLBD2 PLCB4 PLCD3 PLEKHA7 PLEKHG4 PLEKHG4B PLEKHJ1 PLEKHS1 PLOD2 PLPBP PLPP6 PLXDC2 PLXNA1 PMFBP1 PMM2 POC5 POF1B POFUT4 POGK POLD1 POLR1C POLR2C POLR2K POLR3GL PON1 PON3 POP1 POP5 POTEF POU2F2 POU4F2 PPFIA1 PPIC PPIG PPIH PPIL3 PPIP5K1 PPM1F PPM1H PPM1M PPP1CC PPP1R10 PPP1R12B PPP1R12C PPP1R13B PPP1R14C PPP1R16A PPP1R1B PPP2R1B PPP2R3A PPP2R5D PPP2R5E PPP3CC PPP4C PPP4R3A PPP4R4 PQBP1 PRAME PRDX1 PRDX5 PRELP PREPL PRF1 PRH1 PRICKLE1 PRICKLE3 PRKACG PRKAR1B PRKAR2A PRKCA PRKCI PRKN PRMT3 PROC PRPF18 PRPF40A PRR12 PRR14 PRR14L PRRC1 PRRC2B PRRX1 PRSS1 PRSS22 PRUNE1 PRX PRXL2B PRXL2C PSD4 PSMB1 PSMB4 PSMB5 PSMB6 PSMB7 PSMC5 PSMD10 PSMD2 PSMD3 PSMD4 PSMD6 PSME2 PSMG1 PTGES3 PTGR1 PTGS1 PTGS2 PTPMT1 PTPN1 PTPN13 PTPN14 PTPN23 PTPN3 PTPRB PTPRG PTPRJ PTPRU PTPRZ1 PTRH2 PUM1 PUM2 PUS3 PVR PWWP2B PYCR2 PYGB PYROXD2 QNG1 QPCT QSER1 QSOX2 QTRT2 R3HDM1 RAB11FIP2 RAB11FIP3 RAB18 RAB3B RAB5IF RAB6B RAB6D RABAC1 RABGEF1 RACGAP1 RACK1 RAD23A RAD50 RAD51B RAD54B RAF1 RALYL RAMAC RAN RANBP17 RANBP3 RAP1B RAP2A RAPGEF2 RARS1 RASA1 RASSF10 RASSF5 RASSF6 RB1CC1 RBIS RBKS RBM23 RBM5 RBM7 RBM8A RBMX RBP1 RBPJ RBPMS RBX1 RC3H2 RCCD1 RCSD1 RDH10 REG3A REG3G REM1 REPS1 REST REXO1 REXO2 REXO4 RFC1 RFC2 RFC5 RFESD RFLNB RFX1 RFX3 RFX7 RGP1 RGPD3 RGS18 RHAG RHBDD3 RHOC RHOH RIC8B RIGI RINT1 RIOK3 RIOX1 RIPK2 RLIM RMDN1 RMND5A RMP24 RNASE6 RNASE7 RNASET2 RND3 RNF11 RNF113A RNF114 RNF121 RNF123 RNF126 RNF138 RNF141 RNF168 RNF20 RNF220 RNF4 RNF5 RNF6 RNF7 RNH1 RNLS RNPC3 ROCK1 ROR1 RPIA RPL10 RPL15 RPL18A RPL22L1 RPL28 RPL3 RPL30 RPL34 RPL35A RPL9 RPLP0 RPLP1 RPP30 RPP38 RPRD2 RPS12 RPS15A RPS19BP1 RPS2 RPS20 RPS21 RPS27 RPS27A RPS28 RPS29 RPS3A RPS4X RPS5 RPS6KA1 RPS7 RPTN RPUSD1 RPUSD2 RRM2 RRP1 RRP36 RSBN1L RSL1D1 RSPH9 RTEL1 RTF1 RTN2 RUFY2 RWDD3 S100A1 S100A12 S100A14 S100A16 S100A2 S100A3 S100A8 S100A9 S100P SAA1 SACM1L SAE1 SAMD12 SAMD4A SAV1 SAXO2 SAYSD1 SBNO1 SCAF1 SCAF4 SCG2 SCGB3A2 SCGN SCOC SCP2 SCUBE2 SCYL3 SDHD SDR16C5 SDS SEC11A SEC11C SEC14L1 SEC14L4 SEC23B SEC23IP SEC24A SEC61A1 SEC63 SELENBP1 SELENOK SELENOM SELL SELP SELPLG SEMA3F SEMA4A SEMA5B SENP5 SENP7 SENP8 SERPINA1 SERPINA10 SERPINA3 SERPINA4 SERPINA6 SERPINA7 SERPINB10 SERPINB12 SERPINB13 SERPINB2 SERPINB4 SERPINB5 SERPIND1 SERPINF1 SERPINF2 SERPINI1 SESN3 SETD6 SF1 SF3A2 SF3A3 SF3B3 SFRP1 SFRP2 SFSWAP SGCG SGK2 SH2B1 SH2D4A SH3BGRL2 SH3BP2 SH3BP4 SH3BP5L SH3GLB1 SHANK3 SHARPIN SHBG SHISA2 SHMT2 SIGLEC9 SIPA1L2 SIPA1L3 SIRT2 SIVA1 SLAIN2 SLAMF6 SLC12A9 SLC15A3 SLC16A8 SLC1A2 SLC1A5 SLC22A23 SLC23A2 SLC25A1 SLC25A21 SLC25A3 SLC25A36 SLC25A51 SLC30A6 SLC35D1 SLC36A1 SLC38A1 SLC38A10 SLC38A5 SLC39A4 SLC39A7 SLC40A1 SLC49A4 SLC4A1 SLC4A2 SLC4A7 SLC51B SLC66A2 SLC75A1 SLC7A1 SLC7A5 SLC9A6 SLC9A8 SLFN11 SLFN13 SLK SLMAP SMAP1 SMARCA1 SMARCA2 SMC2 SMC3 SMC4 SMC5 SMC6 SMCR8 SMDT1 SMG6 SMIM15 SMPD1 SMPD3 SNAPC5 SNCA SNCG SND1 SNIP1 SNRNP200 SNRNP48 SNRPA1 SNRPB2 SNRPE SNX1 SNX10 SNX13 SNX25 SNX30 SNX9 SOAT1 SOD2 SORL1 SOST SP140L SPAG17 SPARCL1 SPAST SPATA2 SPATA31F1 SPC24 SPCS2 SPHK2 SPINDOC SPINK5 SPNS2 SPON2 SPP2 SPRR2D SPRYD3 SPTA1 SPTAN1 SPTB SQSTM1 SRD5A3 SREBF2 SREK1 SRI SRPX SRR SRRM3 SRSF1 SRSF11 SRSF8 SRXN1 SS18L1 SSB SSH1 SSH3 SST STAP1 STARD8 STAT1 STAT2 STAT3 STAT4 STAT5A STATH STC2 STEAP2 STK35 STK38 STK39 STOM STRAP STRN3 STT3B STX18 STX4 SUB1 SULT1A4 SULT1E1 SUPT4H1 SURF2 SUV39H1 SVEP1 SVIL SWAP70 SYAP1 SYN2 SYNE1 SYNGR2 SYNJ2 SYNPO SYNPO2 SYS1 TAB1 TACSTD2 TADA2A TAF1C TAF4 TAF6L TAF8 TAGLN3 TALDO1 TANC2 TANGO6 TAPBP TARDBP TASOR TBC1D15 TBC1D16 TBC1D2 TBC1D22B TBC1D31 TBCA TBX3 TCAF2 TCAIM TCEA1 TCEAL3 TCF25 TCN1 TCOF1 TDRD3 TDRD5 TEC TEKT1 TENM4 TENT2 TEP1 TF TFF1 TFF3 TFPI2 TGFBI TGM3 THAP12 THBS1 THEMIS THG1L THNSL2 THOC2 THTPA THUMPD1 THYN1 TIAM1 TIFA TIMCC TIMELESS TIMM23 TJP3 TKTL1 TLNRD1 TM2D3 TM9SF4 TMA7 TMC5 TMC6 TMCO1 TMEM128 TMEM165 TMEM209 TMEM231 TMEM245 TMEM256 TMEM258 TMEM259 TMEM260 TMEM51 TMEM62 TMOD1 TMT1A TMTC3 TNC TNFAIP6 TNFRSF17 TNFRSF6B TNFSF10 TNK2 TNKS TNNT3 TNPO3 TNS2 TOM1L2 TOMM22 TOMM40 TOP2A TOR3A TP53 TP63 TPK1 TPPP TPR TPRG1L TPX2 TRABD TRAF1 TRAM1 TRAP1 TRAPPC12 TRAPPC13 TRAPPC3 TRAPPC6B TRDMT1 TREM2 TRIM16 TRIM29 TRIM37 TRIM4 TRIM56 TRIM72 TRIP11 TRMT1L TRMT2B TRMT44 TRPC6 TRUB2 TSBP1 TSLIG1 TSLIG3A TSLIG3C TSPAN3 TSPAN31 TSPYL2 TSR2 TST TSTD1 TSTD2 TTC14 TTC17 TTC22 TTC8 TTC9C TTI2 TTLL4 TTR TTYH3 TUB TUBA1C TUBAL3 TUBB2B TUBB4A TUBE1 TUBGCP4 TXN TXNL1 TXNRD1 TYSND1 UBA52 UBAC1 UBE2D1 UBE2D2 UBE2G1 UBE2G2 UBE2I UBE2L3 UBE2L5 UBE2L6 UBE2M UBE2S UBE2W UBOX5 UBQLN1 UBR2 UBR4 UBR5 UBXN2B UCHL1 UCK1 UGCG UGT1A6 UGT2B17 UNC13C UNC45A UNKL URM1 USB1 USF3 USH2A USP15 USP19 USP20 USP29 USP31 USP33 USP34 USP35 USP38 USP39 USP4 USP47 UTP6 UVRAG VAMP2 VAMP7 VAMP8 VAPA VARS2 VAT1L VBP1 VDAC1 VGF VIL1 VIP VKORC1 VMA21 VMAC VPS35 VPS4A VPS72 VPS9D1 VSNL1 VTN VWA1 VWF WBP4 WDFY3 WDR12 WDR24 WDR26 WDR54 WDR70 WDR89 WIPF2 WIPF3 WNT11 WNT5B WTAP XAF1 XAGE1A XIRP1 XPO6 XPOT XPR1 XRN2 XTBD1 XYLT2 YARS2 YEATS2 YIPF2 YOD1 YPEL3 YWHAB ZBED5 ZBTB10 ZBTB2 ZBTB24 ZBTB33 ZC3H10 ZC3H6 ZDHHC17 ZDHHC18 ZDHHC4 ZFHX4 ZFP1 ZFP14 ZFP3 ZFP36L2 ZFTA ZFYVE26 ZFYVE27 ZFYVE9 ZGPAT ZMYND10 ZMYND11 ZNF184 ZNF275 ZNF280C ZNF324 ZNF385B ZNF398 ZNF407 ZNF417 ZNF436 ZNF446 ZNF451 ZNF460 ZNF493 ZNF581 ZNF587B ZNF622 ZNF624 ZNF628 ZNF668 ZNF688 ZNF71 ZNF732 ZNF75D ZNF800 ZNF865 ZNG1F ZNHIT1 ZNRD2 ZRANB2 ZW10 ZYX

Column: 13059_2026_4190_MOESM3_ESM.xlsx-Table_S21_-_pancancer_TABP-Original_Gene_List
Genes (37): ARMC1 ATRX CAPZA1 CCDC85B CD2AP CLDN4 COXFA4L2 CRMP1 DCAF6 DDX60 DGUOK EPS8L3 ERN1 FOXO3 HABP4 HMGA2 HSPA5 IGF2BP3 KRT17 KRT6B MAGEA4 MSANTD2 NTAQ1 PADI4 POLR2A RPS12 STAP1 SYNCRIP TLNRD1 TP53 TRAF3 UBE2I UCHL1 UNC13A UQCRB VIM WBP2

Column: 13059_2026_4190_MOESM3_ESM.xlsx-Table_S24_-_MOFA-Gene
Genes (520): AARD ABCC4 ABHD12 ABRA ADCK5 ADCY8 ADHFE1 AGO2 AKAP3 ANGPT1 ANKRD46 ANXA13 AP3M2 ARC ARFGEF1 ARHGAP39 ARMC1 ASAP1 ASPH ATAD2 ATP6V0D2 ATP6V1C1 ATP6V1H AZIN1 BAALC BHLHE22 BIVM BIVM-ERCC5 BPIFA1 BPIFA2 BPIFA3 BPIFB1 BPIFB2 BPIFB3 BPIFB4 BPIFB6 C19orf12 C1QTNF9B C8orf33 C8orf34 C8orf44-SGK3 C8orf76 C8orf82 C8orf88 CA1 CA13 CA3 CALB1 CATSPERQ CCDC166 CCNE1 CCNE2 CD93 CDC16 CDH17 CDX2 CEBPD CHAMP1 CHCHD7 CHMP4C CHRAC1 CHRNA4 CHRNA6 CHRNB3 CLDN10 CLVS1 CLYBL CNBD1 CNGB3 COL14A1 COL20A1 COLEC10 COMMD5 COPS5 COX6C CPA6 CPNE3 CPQ CPSF1 CRH CRISPLD1 CSPP1 CST11 CST2 CST3 CST4 CST5 CST8 CST9 CST9L CSTL1 CTHRC1 CYC1 CYP11B1 CYP11B2 CYP7A1 CYP7B1 DAOA DCAF13 DCAF4L2 DCSTAMP DDHD2 DECR1 DENND3 DEPTOR DERL1 DGAT1 DIAPH3 DNAJC15 DNAJC3 DNAJC5B DOCK5 DPY19L4 DPYS DSCC1 DYRK4 DZIP1 E2F5 EBAG9 EEF1D EFR3A EIF3E EIF3H EMC2 ENPP2 ENY2 EPSTI1 ERC1 ERCC5 ERICH5 ESRP1 EXOSC4 EXT1 EYA1 FABP12 FABP5 FABP9 FAM110B FAM135B FAM91A1 FBXL14 FBXL6 FBXO32 FBXO43 FER1L6 FERRY3 FGF14 FGF23 FGF6 FGFR1 FLT3 FNTA FOXA2 FOXH1 FOXO1 FSBP FZD6 GDAP1 GDF6 GEM GGACT GGH GGTLC1 GINS1 GINS4 GLI4 GMFG GML GNRH1 GOLGA7 GPAA1 GPC5 GPIHBP1 GPR180 GPR20 GPT GRHL2 GRINA GSDMC GSDMD GTF3A GTPBP2 GZF1 HAS2 HEY1 HGSNAT HHLA1 HNF4G HOOK3 HS6ST3 HSF1 IFNL1 IFNL2 IKBKB IL7 IMPA1 INTS8 IPO5 JPH1 JRK KAT6A KBTBD6 KBTBD7 KCNB2 KCNK9 KCNQ3 KCNS2 KCNV1 KCTD9 KHDRBS3 KIFC2 KLF10 KLF5 KLHL38 LACTB2 LAPTM4B LETM2 LGALS13 LGALS14 LGALS16 LRFN1 LRP12 LRRC14 LRRC24 LRRC69 LRRC73 LRRCC1 LY6D LY6H LY6K LY96 LYN LYNX1 LYPD2 LYPLA1 MACROD2 MAD2L1BP MAFA MAL2 MAPK15 MATN2 MCM4 MCMDC2 MED30 METTL21C MIPEP MMP16 MOS MROH1 MROH5 MROH6 MRPL13 MRPL15 MRPS18A MRPS28 MRPS31 MSC MTBP MTDH MTFR1 MTIF3 MTRF1 MTSS1 MYBL1 MYC NAA16 NANP NAPB NBN NCALD NCOA2 NDRG1 NDUFA9 NDUFAF6 NDUFB9 NECAB1 NEFL NINL NIPAL2 NKAIN3 NKX2-4 NKX6-3 NPBWR1 NRBP2 NSMAF NSMCE2 NUDCD1 NXT1 OC90 ODF1 OPLAH OPRK1 OSGIN2 OSR2 OTUD6B OVOL2 OXR1 PABPC1 PAG1 PARD6G PARP10 PAX1 PCCA PCDH20 PCMTD1 PDE7A PDP1 PDX1 PENK PEX2 PGBD2 PHF20L1 PI15 PIBF1 PKIA PLAG1 PLAT PLEKHF1 PLEKHF2 PMP2 POLB POLH POLR1C POLR2K POMK POP1 POP4 PPP1R16A PPP1R42 PRDM14 PRKDC PSCA PSKH2 PTDSS1 PTK2 PTP4A3 PUF60 PXDNL PYGB RAB2A RAD21 RAD51AP1 RAD52 RAD54B RALYL RASL11A RASSF2 RB1CC1 RBFOX1 RBM12B RDH10 RECQL4 RGS20 RGS22 RHPN1 RIPK2 RMDN1 RNF113B RNF139 RNF170 RNF19A RPL21 RPL30 RPL7 RPL8 RPS20 RRM2B RRS1 RSPH9 RSPO2 RUNX1T1 SACK1A SACK1H SAMD12 SCEL SCRIB SCRT1 SDC2 SDCBP SGK3 SH3BP5L SHARPIN SIRPB1 SIRPG SLA SLC10A2 SLC10A5 SLC20A2 SLC24A3 SLC25A15 SLC25A32 SLC26A7 SLC30A8 SLC33A2 SLC45A4 SLC52A2 SLC7A13 SLCO5A1 SLURP1 SMIM19 SNAI2 SNTB1 SNTG1 SNX16 SNX31 SOX17 SOX21 SPAG1 SPATC1 SPIDR SQLE SSTR4 ST18 ST3GAL1 STAU1 STAU2 STK3 STMN2 SULF1 SUN5 SYBU SYNDIG1 TACC1 TAF2 TATDN1 TBC1D31 TCEA1 TCF24 TDRD3 TERF1 TEX30 TG TGDS TGS1 THAP1 THBD THEM6 TIGD5 TJAP1 TMEM64 TMEM65 TMEM67 TMEM68 TMEM70 TMEM71 TMEM74 TMTC4 TNFRSF11B TNFRSF19 TONSL TOP1MT TOX TP53INP1 TPD52 TPP2 TRAM1 TRAPPC9 TRHR TRIB1 TRIM55 TRIQK TSNARE1 TSPYL5 TTPA TYW2 UBE2V2 UBE2W UBXN2B UGGT2 UPF3A UQCRB UQCRFS1 URAD URI1 UTP23 VCPIP1 VDAC3 VEGFA VPS13B VPS28 VSTM2B VSX1 WBP4 WNK1 WNT5B WWP1 XKR4 XKR9 XPO5 XRN2 YIPF3 YTHDF3 YWHAZ ZBTB10 ZC2HC1A ZC3H3 ZFAND1 ZFAT ZFP41 ZFPM2 ZHX1 ZHX2 ZIC2 ZIC5 ZNF16 ZNF250 ZNF251 ZNF337 ZNF34 ZNF517 ZNF572 ZNF623 ZNF672 ZNF692 ZNF696 ZNF7 ZNF704 ZNF706 ZNF707 ZNFX1

Column: 13059_2026_4190_MOESM3_ESM.xlsx-Table_S25_-_Functional_Annotati-TABP_Housekeeping
Genes (46): ACTA1 ACTA2 ACTG1 H1-5 H2AC4 HMBS HSP90AB1 PGD PSMB1 PSMB4 PSMB5 PSMB6 PSMB7 PSMC5 PSMD2 PSMD3 PSMD4 PSMD6 RPL10 RPL15 RPL18A RPL28 RPL3 RPL30 RPL34 RPL35A RPL9 RPLP0 RPLP1 RPS12 RPS15A RPS2 RPS20 RPS21 RPS27 RPS27A RPS28 RPS29 RPS3A RPS4X RPS5 RPS7 TUBA1C TUBB2B TUBB4A VDAC1

Column: 13059_2026_4190_MOESM3_ESM.xlsx-Table_S25_-_Functional_Annotati-TABP_Structural
Genes (49): ACTA1 ACTA2 ACTG1 COL1A1 COL1A2 COL3A1 COL6A1 FN1 H1-5 H2AC4 KRT14 KRT18 KRT19 KRT5 KRT8 LAMA2 LAMB1 PSMB1 PSMB4 PSMB5 PSMB6 PSMB7 RPL10 RPL15 RPL18A RPL28 RPL3 RPL30 RPL34 RPL35A RPL9 RPLP0 RPLP1 RPS12 RPS15A RPS2 RPS20 RPS21 RPS27 RPS27A RPS28 RPS29 RPS3A RPS4X RPS5 RPS7 TUBA1C TUBB2B TUBB4A

Column: 13059_2026_4190_MOESM3_ESM.xlsx-Table_S25_-_Functional_Annotati-TABP_Oncogenes
Genes (24): ABL1 AKT2 BRAF CCND3 CDK4 CSF1R EGFR ERBB2 ETV6 EZH2 FGFR1 FOXP1 KRAS MAP2K2 MAP3K1 MAPK1 MLH1 NOTCH2 NPM1 PDGFRB RAF1 STAT3 STAT5A TP53

Column: 13059_2026_4190_MOESM3_ESM.xlsx-Table_S25_-_Functional_Annotati-TABP_TumorSuppressors
Genes (16): AMER1 ARID2 ERCC2 EZH2 FOXP1 IRF4 MAP3K1 MLH1 NOTCH2 NPM1 RAD50 REST SDHD SMC3 TBX3 TP53

Column: 13059_2026_4190_MOESM3_ESM.xlsx-Table_S26_-_Reference_gene_sets-Gene_Symbol
Genes (455): ABI1 ABL1 ACTA1 ACTA2 ACTB ACTC1 ACTG1 ACTG2 ACVR1B ACVR2A AKT1 AKT2 AKT3 ALDOA ALK AMER1 APC AR ARAF ARHGAP35 ARID1A ARID1B ARID2 ASXL1 ASXL2 ATM ATP5F1A ATP5F1B ATP5F1C ATP5F1D ATP5F1E ATP5MC1 ATP5MC2 ATP5MC3 ATP5ME ATP5MF ATP5MG ATP5PB ATP5PD ATP5PF ATP5PO ATRX AXIN1 AXIN2 B2M BAP1 BCL11B BCL2 BCL6 BCL9 BCOR BCR BMPR1A BRAF BRCA1 BRCA2 CARD11 CASP8 CBFB CBL CCND1 CCND2 CCND3 CCNE1 CDC73 CDH1 CDH2 CDK4 CDK6 CDKN1B CDKN2A CDKN2B CDKN2C CEBPA CHEK2 CIC COL1A1 COL1A2 COL3A1 COL4A1 COL4A2 COL5A1 COL6A1 CREBBP CRKL CSF1R CTNNA1 CTNNB1 CTNND1 CYC1 CYLD DAXX DDR2 DES DIS3 DNMT3A EEF1A1 EGFR ELK3 EML4 ENO1 EP300 EPHA3 EPHA5 EPHA7 ERBB2 ERBB3 ERBB4 ERCC2 ERG ESR1 ETV1 ETV4 ETV5 ETV6 EZH2 FAT1 FBXW7 FGFR1 FGFR2 FGFR3 FGFR4 FH FLCN FLT3 FN1 FOXA1 FOXL2 FOXO1 FOXP1 GAPDH GATA1 GATA2 GATA3 GLI1 GNA11 GNAQ GNAS GUSB H1-1 H1-2 H1-3 H1-4 H1-5 H2AC1 H2AC4 H2AC6 H2AC7 H2AC8 H2AZ1 H2BC1 H2BC3 H2BC5 H3-3A H3-3B H3C1 H3C2 H3C3 H3C4 H3C6 H4C1 H4C2 H4C3 H4C4 H4C5 HLA-A HLA-B HMBS HNF1A HPRT1 HRAS HSP90AA1 HSP90AB1 HSPA8 IDH1 IDH2 IGF1R IKZF1 IL7R IRF1 IRF4 IRF8 JAK1 JAK2 JAK3 KDM5C KDM6A KDR KEAP1 KIT KLF4 KMT2C KMT2D KRAS KRT1 KRT14 KRT18 KRT19 KRT5 KRT8 LAMA1 LAMA2 LAMB1 LAMC1 LDHA LMO1 LMO2 MAP2K1 MAP2K2 MAP2K4 MAP3K1 MAPK1 MAX MDM2 MDM4 MED12 MEN1 MET MLH1 MPL MSH2 MSH6 MUTYH MYC MYCL MYCN MYD88 NCOR1 NF1 NF2 NFE2L2 NFKB1 NONO NOTCH1 NOTCH2 NPM1 NRAS NSD1 NTRK1 NTRK2 NTRK3 PABPC1 PAK1 PALB2 PAX5 PBRM1 PDGFRA PDGFRB PGD PHOX2B PIK3CA PIK3CB PIK3CD PIK3CG PIK3R1 PIM1 PMS2 POLR2A PPIA PRDM1 PRKN PSMA1 PSMA2 PSMA3 PSMA4 PSMA5 PSMA6 PSMA7 PSMB1 PSMB2 PSMB3 PSMB4 PSMB5 PSMB6 PSMB7 PSMC1 PSMC2 PSMC3 PSMC4 PSMC5 PSMC6 PSMD1 PSMD11 PSMD12 PSMD13 PSMD14 PSMD2 PSMD3 PSMD4 PSMD6 PSMD7 PSMD8 PTCH1 PTEN PTPN11 RAC1 RAD21 RAD50 RAD51 RAF1 RARA RB1 RBM10 RECQL4 REL REST RET RHOA RNF43 ROS1 RPL10 RPL10A RPL11 RPL12 RPL13 RPL13A RPL14 RPL15 RPL17 RPL18 RPL18A RPL19 RPL21 RPL22 RPL23 RPL23A RPL24 RPL26 RPL27 RPL27A RPL28 RPL29 RPL3 RPL30 RPL31 RPL32 RPL34 RPL35 RPL35A RPL36 RPL36A RPL37 RPL37A RPL38 RPL39 RPL4 RPL41 RPL5 RPL6 RPL7 RPL8 RPL9 RPLP0 RPLP1 RPLP2 RPS10 RPS11 RPS12 RPS13 RPS14 RPS15 RPS15A RPS16 RPS17 RPS18 RPS19 RPS2 RPS20 RPS21 RPS23 RPS24 RPS25 RPS26 RPS27 RPS27A RPS28 RPS29 RPS3 RPS3A RPS4X RPS4Y1 RPS5 RPS6 RPS7 RPS8 RPS9 RPSA RUNX1 SDHA SDHAF2 SDHB SDHC SDHD SETD2 SF3B1 SMAD2 SMAD4 SMARCA4 SMARCB1 SMC1A SMC3 SMO SOCS1 SOX2 SOX9 SPEN SPOP SRC STAG2 STAT3 STAT5A STAT5B STK11 SUFU TAL1 TBP TBX3 TCF3 TENT5C TERT TET2 TFRC TGFBR2 TMPRSS2 TNFAIP3 TP53 TSC1 TSC2 TUBA1A TUBA1B TUBA1C TUBA3C TUBA3D TUBA3E TUBA4A TUBA8 TUBB TUBB1 TUBB2A TUBB2B TUBB3 TUBB4A TUBB4B TUBB6 U2AF1 UBC VCP VDAC1 VHL VIM WT1 XPO1 YWHAZ ZFHX3 ZRSR2
